Source: Rummagene, which extracts columns of genes from supplementary tables. Genes are given as human symbols even where the study used another organism, and not in the table's order.

Genes (8): ARG1, CDH1, DUSP1, EIF2AK3, MMP1, NOS2, TGFBR2, TNF
Column: v1.xml-Table_2-Genes; 13148_2026_2215_MOESM3_ESM.xlsx-Table_S6-Unnamed_7

Genes (350): ABCA1, ABCB1, ABCG2, ACTA2, ACTB, ACVRL1, ADM, ADRB2, AGER, AGT, AHR, AHRR, AKR1C1, AKR1C2, AKR1C3, AKT1, ALB, ALDH1A3, ALDH2, ALDH3A1, ANGPTL4, ANKRD1, AOX1, APOE, APP, AQP5, AR, AREG, ARG1, ARTN, ATF3, ATF4, ATG5, ATM, BAX, BCL2, BCL3, BCL6, BDNF, BECN1, C3, CASP1, CASP3, CASP8, CASP9, CAT, CAV1, CCL11, CCL2, CCL20, CCL3, CCL4, CCL5, CCL7, CCN2, CCNB1, CCND1, CCR2, CD14, CD36, CD40, CD44, CD68, CD74, CD86, CDH1, CDH2, CDK1, CDKN1A, CDKN2A, CEBPB, CFD, CFTR, CHI3L1, CHRNA5, CHRNA7, CITED2, CLDN1, CLU, COL1A1, COL3A1, COL4A1, CREB1, CRP, CSF1, CSF2, CSF3, CTNNB1, CTSB, CTSD, CTSK, CXCL1, CXCL10, CXCL13, CXCL14, CXCL2, CXCL3, CXCL5, CXCL8, CXCL9, CYBA, CYBB, CYGB, CYP1A1, CYP1A2, CYP1B1, CYP2E1, CYP4B1, DBP, DDIT3, DKK1, DNAJA1, DNAJB1, DNMT1, DNMT3B, DUSP1, EDN1, EDNRA, EDNRB, EGFR, EGR1, EIF2AK3, EIF2S1, EPHX1, EREG, ESR1, EZH2, F3, FAS, FHL1, FKBP4, FLG, FN1, FOS, FOSL1, FOXO1, FOXO3, FST, FTH1, FTL, GADD45A, GADD45B, GATA2, GCLC, GCLM, GDF15, GEMIN4, GJA1, GLB1, GPX1, GPX2, GPX3, GPX4, GSDMD, GSR, GSTA1, GSTM1, GSTP1, H2AX, HBEGF, HIF1A, HMOX1, HSP90AA1, HSPA1A, HSPA1B, HSPA5, HSPA8, HSPB1, HSPH1, ICAM1, ID3, IER3, IFNG, IGFBP3, IKBKB, IL10, IL12B, IL13, IL17A, IL18, IL1A, IL1B, IL1R2, IL1RN, IL2, IL24, IL33, IL33R, IL4, IL5, IL6, IL7R, INHBA, ITGA6, ITGB4, JAG2, JUN, KEAP1, KLF4, KLF5, KRT15, KRT19, KRT5, KRT7, KRT8, LAMA5, LBH, LCN2, LDLR, LGALS3BP, LIF, LMNA, MAFF, MAFG, MAP1LC3B, MAPK1, MAPK3, MAPK8, MAPK9, MDM2, MECP2, MKI67, MMP1, MMP12, MMP13, MMP2, MMP3, MMP9, MPO, MSR1, MT2A, MTOR, MUC1, MUC16, MUC4, MUC5AC, MUC5B, MYC, MYD88, NCF1, NCF2, NFE2L2, NFIL3, NFKB1, NFKBIA, NLGN3, NLRP10, NLRP3, NOS2, NOS3, NOTCH1, NOX4, NPTX1, NQO1, NRXN1, OCLN, OGG1, PARP1, PCNA, PER2, PER3, PHLDA1, PKM, PLAT, PLAU, PLAUR, PLD1, PLEC, PMAIP1, PPARG, PPARGC1A, PPP1R15A, PRDX1, PRICKLE1, PRKAA2, PRKCA, PSEN1, PTGR1, PTGS2, PYCARD, RAC1, RELA, RELB, RGS2, S100A8, S100A9, SCARB1, SCD, SELE, SERPINB2, SERPINE1, SHISA2, SIRT1, SIRT3, SLC3A2, SLC7A11, SLC7A5, SLPI, SNAI1, SOCS3, SOD1, SOD2, SOD3, SPHK1, SPP1, SQSTM1, SRXN1, STAT1, STAT3, STC2, TAB2, TET1, TFRC, TGFA, TGFB1, TGFBR2, TGM2, THBD, THBS1, TIMP1, TIMP2, TIPARP, TJP1, TLR2, TLR3, TLR4, TNC, TNF, TNFAIP2, TNFAIP3, TNFRSF1A, TNFSF10, TP53, TP63, TRAF6, TRPV1, TSC22D3, TSLP, TSPO, TWIST1, TXN, TXNIP, TXNRD1, UCP1, VCAM1, VEGFA, VIM, XBP1, ZBTB16, ZHX2
Column: 13148_2026_2215_MOESM3_ESM.xlsx-Table_S1-Table_S1_The_PRGs_obtained_from_CTD

Genes (10): ALDH2, ARG1, CDH1, DUSP1, EDN1, EIF2AK3, ITGA6, NOS2, TGFBR2, TNF
Column: 13148_2026_2215_MOESM3_ESM.xlsx-Table_S2-Table_S2_The_full_results_of_SMR_eQTL

Genes (8): ARG1, CD68, DKK1, HSPA1A, IER3, MMP1, MUC16, TNF
Column: 13148_2026_2215_MOESM3_ESM.xlsx-Table_S3-Table_S3_The_full_results_of_SMR_pQTL

Genes (28): AGT, AHR, AHRR, APOE, ATF3, CDH1, COL1A1, COL4A1, CYP1A1, DUSP1, EIF2AK3, FOSL1, GADD45B, GATA2, GDF15, ID3, KRT8, LIF, MMP9, MUC5B, NFKBIA, NOS2, NOTCH1, PRKCA, S100A9, SHISA2, TNF, TNFSF10
Column: 13148_2026_2215_MOESM3_ESM.xlsx-Table_S4-Table_S4_The_full_results_of_SMR_mQTL

Paper: PMC13741707
